Paper: PMC6052462
Source: Rummagene, which extracts columns of genes from supplementary tables. Genes are given as human symbols even where the study used another organism, and not in the table's order.

Column: ACEL-17-na-s007.doc-0-Genes
Caption: kit (Invitrogen, Germantown, MD). Real‐time PCR was performed using specific primers (Supporting Information Table **S5**)  Click here for additional data file
Genes (5): GAPDH GPX2 HMOX1 SOD1 SOD2

Column: ACEL-17-na-s003.xlsx-Table_S1-Unnamed_6
Caption: IR‐SCs, and RE‐SCs. The list of the proteins is presented in Supporting Information Tables **S1**  Click here for additional data file
Genes (2000): A2ML1 AAAS AAK1 AAR2 AARS1 AARS2 AASDHPPT AATF ABCD3 ABCE1 ABCF1 ABCF2 ABCF3 ABHD12 ABL2 ABLIM3 ACADVL ACAP2 ACAP3 ACBD3 ACBD6 ACOT7 ACOT9 ACOX1 ACOX2 ACSL3 ACTBL2 ACTG1 ACTN1 ACTN2 ACTN4 ACTR2 ACTR3 ACYP2 ADA ADAM15 ADAM9 ADAR ADCY9 ADH5 ADISSP ADO ADSL ADSS2 AFAP1 AFG2A AFG2B AFMID AFTPH AGL AHCY AHNAK AHNAK2 AIMP1 AIP AJUBA AK2 AK5 AKAP11 AKAP12 AKAP13 AKAP17A AKAP8L AKAP9 AKR1B1 AKT1 AKT1S1 AKT2 ALAD ALAS1 ALB ALDH18A1 ALDH9A1 ALDOC ALG11 AMOTL2 AMPD2 ANAPC7 ANKLE2 ANKMY2 ANKRD17 ANKRD28 ANKRD39 ANKRD52 ANKS1A ANLN ANXA1 ANXA11 ANXA6 AP1G1 AP2A1 AP2M1 AP3B1 AP3D1 AP3S1 AP4E1 AP5Z1 APBA1 APBA2 APBB2 APIP APOD APOL2 APPL1 APPL2 ARAF ARAP1 ARF4 ARFGAP1 ARFGAP3 ARFGEF2 ARFIP1 ARFIP2 ARG1 ARHGAP1 ARHGAP10 ARHGAP12 ARHGAP21 ARHGAP22 ARHGAP23 ARHGAP24 ARHGAP29 ARHGAP31 ARHGEF10 ARHGEF12 ARHGEF17 ARHGEF2 ARHGEF28 ARHGEF39 ARIH1 ARL1 ARL15 ARL2BP ARL3 ARMC1 ARMC9 ARMCX1 ARMCX3 ARPC1B ARPC3 AS3MT ASAP1 ASB1 ASCC1 ASCC3 ASMTL ASNS ASPH ASPSCR1 ATG13 ATG2B ATG3 ATG4B ATG7 ATL3 ATOX1 ATP13A1 ATP13A3 ATP1A1 ATP2A2 ATP2C1 ATP6V0D1 ATP6V1A ATP6V1H ATPAF1 ATRX ATXN10 ATXN2 ATXN2L ATXN7L3B AVEN AZI2 BACH1 BAG2 BAG3 BAG4 BAG5 BAIAP2L1 BASP1 BCAR3 BCAS3 BCAT1 BCL10 BCLAF1 BCR BICD2 BID BIRC2 BIRC6 BLOC1S1 BLOC1S3 BLOC1S4 BLVRA BOC BOLA2 BOP1 BORCS6 BRAP BRAT1 BRI3 BSDC1 BTBD2 BTBD8 BUB3 C10orf88 C11orf68 C14orf119 C1GALT1C1 C1orf122 C1orf174 C1orf198 C1orf35 C1orf50 C5orf24 C8orf33 CAAP1 CACUL1 CACYBP CAD CALCOCO1 CALCOCO2 CALD1 CALML3 CALML5 CALU CAMK2D CAMK2G CAMKK2 CAMLG CAMSAP1 CAMSAP2 CAND1 CANX CAP1 CAPN1 CAPN2 CAPNS1 CAPRIN1 CAPZA1 CAPZA2 CAPZB CARD19 CARHSP1 CARM1 CARS1 CASK CASKIN2 CASP14 CASP7 CAST CAT CBL CBR1 CBX3 CC2D1A CCAR2 CCDC50 CCDC6 CCDC71L CCDC9 CCDC92 CCDC9B CCM2 CCN2 CCND1 CCND3 CCNDBP1 CCS CCT3 CCT4 CCT8 CD2AP CD44 CD59 CD63 CD81 CDAN1 CDC16 CDC27 CDC37 CDC37L1 CDC42 CDC42BPB CDC42EP1 CDC42EP3 CDCP1 CDIN1 CDK4 CDK5 CDK6 CDK9 CDKN1A CDKN2AIP CDR2 CDR2L CEBPB CEBPZ CEND1 CENPB CENPE CEP170 CEP170B CEP41 CEP44 CERT1 CFAP410 CHCHD3 CHCHD4 CHEK1 CHERP CHMP1A CHMP5 CHORDC1 CHRM2 CHUK CIAO1 CIAO3 CIAPIN1 CIP2A CISD2 CKAP4 CKAP5 CLASP1 CLCC1 CLEC16A CLIC1 CLIC4 CLINT1 CLIP2 CLTB CLTC CLUH CMAS CMBL CMC4 CNBP CNDP2 CNN2 CNN3 CNOT1 CNOT12 CNOT2 COG1 COG4 COIL COL6A1 COMMD6 COPA COPB1 COPRS COPS2 COPS6 COPS7B CORO1C COX17 CPEB2 CPEB4 CPNE1 CPNE3 CPNE7 CPOX CPPED1 CPSF6 CPT1A CRBN CREB1 CRIP2 CRKL CRTC1 CRTC2 CRYBG3 CSE1L CSF2RB CSK CSPG4 CSRP2 CSTA CSTB CTBP2 CTDP1 CTHRC1 CTIF CTNNA1 CTPS1 CTPS2 CTSB CTTNBP2 CTTNBP2NL CTU2 CUEDC1 CUL1 CUL4B CUL7 CXorf38 CYB5R3 CYCS CYFIP1 CYLD DAB2 DAXX DBN1 DBNL DCBLD2 DCD DCP1B DCTD DCTN3 DCTN4 DCUN1D3 DCUN1D5 DDB2 DDX1 DDX17 DDX20 DDX24 DDX31 DDX39A DDX4 DDX56 DDX6 DEK DENND2B DENND3 DENND4A DENND4C DENR DFFA DGKA DGKH DHRSX DHX15 DHX30 DHX38 DHX57 DIAPH1 DIAPH2 DIAPH3 DICER1 DIP2B DIS3L2 DKK3 DLAT DLC1 DLG5 DLGAP4 DLGAP5 DMBT1 DMKN DNAJB1 DNAJB14 DNAJB2 DNAJB4 DNAJB6 DNAJC13 DNAJC2 DNAJC21 DNAJC7 DNM1L DNM2 DNMBP DNMT1 DNPEP DNTTIP2 DOCK11 DOCK2 DOCK7 DOHH DOK1 DPP9 DPYSL2 DPYSL3 DPYSL4 DSC1 DSC3 DSG1 DST DSTYK DTNBP1 DTX3L DUSP12 DUSP3 DYNC1H1 DYNC1LI2 DYNLT3 ECHS1 ECM1 EDC3 EDC4 EEA1 EEF1D EEF1G EEF2 EEF2K EFHD2 EFNB1 EFS EGFR EGLN1 EHBP1 EHBP1L1 EIF2AK2 EIF2AK4 EIF2B3 EIF2B4 EIF3D EIF3E EIF3F EIF3G EIF3L EIF4B EIF4EBP1 EIF4EBP2 EIF4G3 EIF5 EIF5B EIF6 ELAC2 ELAVL1 ELOA ELOB ELOC ELP2 ELP4 EMD ENAH ENDOD1 ENG ENO1 EPB41L2 EPB41L5 EPG5 EPM2AIP1 EPPK1 EPRS1 EPS15 EPS8L2 ERBIN ERC1 ERCC6L ERF ERO1A ERRFI1 ESD ESPNL ESYT2 ETFB ETHE1 EVPL EWSR1 EXD2 EXOC1 EXOC2 EXOC3 EXOC4 EXOC5 EXOSC10 EXOSC3 EXOSC6 EYA3 FABP5 FAF2 FAM111A FAM120A FAM120B FAM120C FAM168A FAM53C FAM89B FARP1 FARSB FASN FASTKD5 FAT4 FBH1 FBLIM1 FBXL18 FBXL20 FBXL8 FBXO22 FBXO30 FBXO9 FDFT1 FGA FGD1 FGD4 FGF2 FHIP2A FHL1 FHL3 FHOD1 FIG4 FILIP1L FKBP15 FKBP1A FKBP8 FLAD1 FLCN FLG FLG2 FLII FLNC FLYWCH2 FMN2 FMR1 FNBP1 FNDC3A FNDC3B FOCAD FOSL1 FOXE1 FOXK1 FPGT FREM1 FRMD4A FRMD8 FSCN1 FTO FTSJ1 FTSJ3 FXR1 FXR2 FYCO1 FYTTD1 FZD6 G6PD GAK GAPVD1 GART GAS2L1 GATD1 GBE1 GBF1 GCC2 GCLC GCLM GDAP2 GEMIN5 GEMIN6 GEMIN7 GET3 GFER GFPT1 GFPT2 GGA1 GGA2 GGA3 GGNBP2 GGT7 GJA1 GLCCI1 GLMN GLOD4 GLRX GLRX3 GLS GMDS GMIP GMPPA GMPR2 GMPS GNA13 GNAI3 GNB1 GNB2 GNL3 GNPAT GOLGA2 GOLGA3 GOLGA4 GOLGB1 GOLPH3 GOPC GORASP2 GOSR2 GPD2 GPHN GPI GPRIN1 GPS1 GPSM1 GPSM2 GPX1 GPX4 GPX8 GRB2 GREM1 GRIPAP1 GRN GRPEL1 GRSF1 GSDMA GSDMD GSDME GSK3B GSN GSPT1 GSPT2 GSTM3 GTF2H1 GTPBP1 GULP1 GYG1 GYS1 HACL1 HADH HADHA HADHB HAT1 HAUS6 HBS1L HCFC1 HDGF HDGFL2 HDLBP HEATR3 HEATR5A HEATR6 HEBP1 HECTD1 HELZ HERC4 HEXIM1 HIP1 HK1 HLA-A HLA-C HM13 HMGA2 HMGB1 HMGB2 HMGCL HMOX2 HNRNPA3 HNRNPH1 HNRNPH2 HNRNPL HOOK3 HOXA5 HOXB4 HOXB5 HPRT1 HPS5 HPS6 HRNR HS1BP3 HSD17B10 HSDL1 HSF1 HSP90AB1 HSPA2 HSPA4L HSPB8 HSPBP1 HSPD1 HSPH1 HTATSF1 HUWE1 IAH1 IDE IFI16 IFIT3 IFT74 IGBP1 IGF2BP3 IGF2R IGFBP4 IGFBP7 IKBIP IKBKB IKBKG IL36G IL6ST ILF3 IMMT IMPACT IMPDH2 INA INF2 INPP1 INPP4A INPP4B INPPL1 IPO4 IPO7 IQSEC1 IQSEC2 IRAG1 IRAK1 IRAK4 IREB2 IRF2BPL IRF3 IRF9 IRGQ IRS1 IRS2 ISCA2 ITCH ITGB1 ITPA ITPKC ITPRID2 ITPRIP ITPRIPL2 IVL JCAD JUN JUNB JUP KANK2 KATNA1 KATNAL1 KATNB1 KCMF1 KCTD12 KEAP1 KHDRBS1 KHSRP KIAA0513 KIF13A KIF13B KIF1B KIF1C KIF2A KLC1 KLC2 KLC4 KLF12 KLF16 KLHL22 KPNA2 KPNA3 KPNA4 KPNB1 KRT1 KRT10 KRT13 KRT14 KRT16 KRT17 KRT19 KRT2 KRT23 KRT3 KRT4 KRT5 KRT6A KRT6B KRT6C KRT72 KRT78 KRT80 KRT85 KRT9 KTN1 L3HYPDH LACC1 LACRT LACTB LACTB2 LAGE3 LAMP2 LAMTOR1 LAMTOR5 LANCL1 LANCL2 LARP1 LARP4 LARP4B LARP6 LARS1 LAS1L LASP1 LBH LCMT1 LCN1 LDHB LDLR LDLRAP1 LEMD3 LGALS1 LGALS7 LIMA1 LIMD1 LIMK1 LIMS1 LLGL1 LMF2 LMNA LMO7 LMOD1 LOX LOXL2 LPCAT2 LPIN2 LPP LPXN LRBA LRCH1 LRCH2 LRCH3 LRPPRC LRRC40 LRRC41 LRRC47 LRRC57 LRRC59 LRRFIP1 LRRFIP2 LRSAM1 LRWD1 LSM12 LSM14A LSS LTV1 LUZP1 LYNX1 LYSMD2 LYZ LZTR1 LZTS2 MACF1 MAGED2 MAGI1 MALT1 MAP1A MAP1S MAP2K1 MAP2K3 MAP2K4 MAP3K20 MAP3K4 MAP4 MAP4K3 MAP4K5 MAP7D3 MAPK1 MAPK1IP1L MAPK9 MAPKAPK2 MAPRE3 MARCKS MARCKSL1 MARK3 MAST2 MAST3 MAST4 MASTL MAT2A MAVS MBNL1 MBOAT7 MCCC2 MCM6 MCMBP MCRIP2 MCTS1 MDH2 MECP2 MED15 MEPCE METAP2 METTL26 METTL2B MEX3A MFGE8 MGMT MGRN1 MGST3 MIA2 MIA3 MICAL1 MICAL2 MICALL1 MICALL2 MID1 MIEN1 MIF MIF4GD MINDY3 MITF MKI67 MKRN2 MMADHC MMP14 MMS19 MOCS2 MOCS3 MON2 MPDZ MPG MPP1 MPST MPZL1 MRGPRE MRNIP MROH1 MRPL37 MRPS27 MS4A6E MSRA MSRB2 MSRB3 MSTO1 MT1E MTAP MTCH2 MTCL1 MTCL2 MTDH MTFR1L MTHFD1 MTHFD1L MTMR1 MTMR14 MTMR2 MTMR3 MTMR6 MTSS2 MTURN MVD MVP MXRA7 MYBBP1A MYCBP2 MYD88 MYH10 MYH14 MYH9 MYL6 MYLK MYO19 MYO1A MYO5A MYO6 MYO9A MYOF MYORG MYPN N4BP1 NAA30 NAA38 NAB2 NADK NAF1 NAGK NARS1 NASP NAV1 NBAS NBEAL1 NBN NBR1 NCAPD2 NCAPH NCBP1 NCCRP1 NCDN NCEH1 NCK1 NCKAP1 NCOA5 NDEL1 NDRG3 NDUFS1 NECAP1 NECAP2 NEDD1 NEDD4 NEDD4L NEK1 NEK6 NEK7 NEK9 NEO1 NES NEXN NF1 NF2 NFATC1 NFATC4 NFIC NFKB2 NFKBIB NFKBIE NFU1 NFX1 NHERF2 NHLRC2 NHSL1 NIFK NISCH NIT1 NLRP10 NLRX1 NMD3 NMT1 NMT2 NOL11 NOL3 NOL6 NOL9 NONO NOP16 NOP56 NOP58 NOSIP NOTCH2 NOTCH3 NPEPL1 NPEPPS NPM1 NPM3 NQO1 NR3C1 NRBF2 NRBP1 NRDC NSF NSUN2 NT5C2 NT5DC1 NT5DC2 NTAN1 NUBP1 NUCLEOLIN NUDCD1 NUDT11 NUDT4 NUDT5 NUDT9 NUFIP2 NUMB NUMBL NUP107 NUP153 NUP155 NUP188 NUP205 NUP35 NUP58 NUP88 NUP93 NUP98 NVL NXN OBI1 OCIAD1 OCIAD2 OCRL OGA OGFR OGT OPA1 OPTN OR4K14 OSBP OSBPL3 OSBPL5 OTUD4 OTUD6B OTUD7B OTULIN OXR1 P4HB PABPC4 PACS2 PAFAH1B1 PAG1 PAICS PAIP1 PALLD PALM2AKAP2 PANK4 PAPSS1 PAPSS2 PARG PARN PARP4 PATL1 PAWR PAXX PBDC1 PBXIP1 PCBP1 PCBP2 PCM1 PCMT1 PCYOX1 PCYT2 PDCL PDE12 PDE4DIP PDE5A PDIA3 PDIA6 PDLIM2 PDLIM4 PDLIM7 PEA15 PEAK1 PEF1 PEG10 PELP1 PEPD PEX11B PEX19 PFAS PFDN2 PFDN4 PFKFB3 PFKP PFN1 PFN2 PGAM5 PGLS PGM2L1 PGM3 PGP PGRMC1 PGRMC2 PHAX PHF3 PHKB PHLDA1 PHYHD1 PI4K2A PI4KB PICALM PIGN PIK3C2A PINX1 PIP4K2B PIP4K2C PITHD1 PITRM1 PKD2 PKN1 PKN2 PKP1 PKP3 PLAA PLAU PLCB3 PLCB4 PLCD3 PLCH1 PLEKHA1 PLEKHA2 PLEKHA3 PLEKHA5 PLEKHA6 PLEKHG2 PLEKHM2 PLEKHO2 PLIN3 PLOD2 PLPBP PLS3 PMM2 PNPLA6 POF1B POLDIP2 POLR1E POLR1G POLR2B POLR2I POLRMT POP1 PPA2 PPAT PPCDC PPDPF PPFIA1 PPFIBP1 PPIL4 PPL PPM1A PPM1G PPME1 PPP1R11 PPP1R12A PPP1R12C PPP1R3D PPP1R3G PPP2R1A PPP2R2A PPP2R3A PPP2R5D PPP4R1 PPP5C PRAF2 PRAG1 PRDX1 PRDX3 PREB PREP PRKAA1 PRKAB1 PRKAB2 PRKAR2A PRKAR2B PRKCI PRKDC PRKG1 PRKRA PRMT3 PRPF40A PRPSAP2 PRRC2A PRRC2B PRRC2C PRUNE1 PRXL2B PSD3 PSMA6 PSMB6 PSMC2 PSMD1 PSMD10 PSMD12 PSMD13 PSMD14 PSMD9 PSME1 PSME2 PSMF1 PSMG1 PSMG2 PTBP1 PTGES3 PTK7 PTPA PTPN1 PTPN11 PTPN12 PTPN13 PTPN14 PTPN23 PTPN9 PTRH1 PTRH2 PUM1 PURA PURB PUS1 PVR PXDC1 PXN PYCR3 PYGB QRICH1 RAB12 RAB14 RAB18 RAB1B RAB21 RAB34 RAB3GAP1 RAB3GAP2 RAB3IL1 RAB5A RAB5B RAB5C RABEP1 RABEP2 RABGAP1 RABGEF1 RABGGTA RABGGTB RABL6 RAC2 RACK1 RAD23B RAE1 RAF1 RAI1 RAI14 RAN RANBP1 RANBP10 RANBP2 RANBP3 RANBP6 RANBP9 RANGAP1 RAP1GDS1 RAPGEF1 RAPH1 RARS1 RASA1 RASGRF2 RAVER1 RB1CC1 RBM12B RBM14 RBM15 RBM25 RBM28 RBMS1 RBMS2 RDH10 RECQL REEP5 RELA RELB RETSAT REXO2 RFTN1 RGS3 RIC8A RICTOR RIGI RILPL1 RIMOC1 RIN1 RIN2 RINT1 RIOK2 RIOK3 RIPK1 RIPK2 RIPOR1 RIPOR3 RMP64 RNF113A RNF14 RNF146 RNF213 RNF25 RNF31 RNF7 RNH1 RNMT RNPEP ROBO1 ROCK1 ROCK2 RPAP1 RPAP2 RPAP3 RPIA RPL10A RPL11 RPL13 RPL18 RPL18A RPL19 RPL21 RPL28 RPL29 RPL4 RPL6 RPL8 RPLP2 RPN1 RPP30 RPS12 RPS14 RPS18 RPS20 RPS21 RPS25 RPS28 RPS3 RPS3A RPS4X RPS6 RPS6KA3 RPS6KB1 RPS6KB2 RPS8 RPS9 RPTOR RPUSD2 RRBP1 RRM1 RRP1 RRP12 RRP15 RRP1B RRP8 RRS1 RSF1 RSL1D1 RTCA RTCB RTF2 RTKN RTN3 RUFY1 RUSF1 RUVBL1 S100A10 S100A16 S100A4 S100A6 S100A8 S100A9 SAFB SAFB2 SAMD4A SAMD4B SAMHD1 SARAF SARS2 SART3 SASH1 SBSN SCAF11 SCCPDH SCD5 SCLY SCO2 SCRIB SCRN1 SCYL1 SEC13 SEC16A SEC22A SEC22B SEC23IP SEC24A SEC24B SEC24C SEC24D SEC61B SEC63 SERPINA1 SERPINB12 SERPINB13 SERPINB5 SERPINB6 SERPINB8 SERPINB9 SERPINH1 SESTD1 SF1 SF3A3 SFN SFPQ SFRP1 SGIP1 SGTA SGTB SH2D4A SH2D5 SH3BP2 SH3BP4 SH3D19 SH3GL1 SH3GLB1 SH3GLB2 SH3KBP1 SH3PXD2A SH3PXD2B SH3RF1 SH3RF3 SHARPIN SHB SHC1 SHROOM1 SHROOM3 SIK3 SIPA1L1 SIPA1L3 SKA3 SKIC3 SKP1 SLC16A3 SLC25A20 SLC25A3 SLC30A7 SLC39A7 SLC45A4 SLC4A1AP SLFN5 SLK SLMAP SLTM SMAD2 SMAD3 SMAP1 SMAP2 SMCHD1 SMG8 SMTN SMURF2 SMYD5 SNAP23 SNAPIN SND1 SNRNP200 SNTB2 SNX1 SNX11 SNX18 SNX19 SNX2 SNX24 SNX27 SNX33 SNX6 SNX8 SNX9 SOCS2 SON SORBS3 SOWAHC SP100 SP110 SPAG7 SPART SPATA18 SPATS2 SPATS2L SPCS2 SPDL1 SPECC1 SPOUT1 SPTBN1 SPTLC1 SPTLC2 SRC SRGAP1 SRGAP2 SRM SRP19 SRP68 SRPK1 SRPK2 SRPRA SRPRB SRSF9 SSH1 SSH2 SSH3 STAMBP STAMBPL1 STARD13 STARD6 STARD7 STAT1 STAT2 STAT3 STAT6 STAU1 STBD1 STIM2 STK10 STK11IP STK3 STK38 STK39 STOML1 STOML2 STRAP STRIP1 STRN STRN4 STT3B STUB1 STX7 STXBP3 STXBP4 SUFU SUGT1 SUMF1 SUMO1 SUZ12 SVIL SYAP1 SYDE1 SYNC SYNCRIP SYNE1 SYNJ1 SYNM SYNPO SYNPO2 SYNPO2L TAB2 TACC2 TAGLN TAGLN2 TANC1 TANGO6 TAOK3 TAP1 TAPBP TARBP2 TARS1 TARS3 TBC1D13 TBC1D15 TBC1D17 TBC1D2 TBC1D22A TBC1D23 TBC1D24 TBC1D2B TBC1D4 TBC1D5 TBC1D8B TBC1D9B TBCB TBCC TBCD TBCE TBK1 TBL2 TBX5 TBXAS1 TCF25 TCOF1 TCP1 TCP11L1 TDRD7 TECPR1 TECPR2 TENT4B TES TEX264 TFPI2 TFRC TGFB1I1 TGFB2 TGFBR2 TGM1 TGM3 THBS1 THOC3 THOP1 THUMPD3 THYN1 TIGAR TIPRL TJAP1 TJP1 TJP2 TK1 TLN1 TLN2 TMCO4 TMED1 TMED8 TMED9 TMEM119 TMEM131 TMEM192 TMEM209 TMEM214 TMF1 TMOD1 TMPO TMSB10 TMSB4X TNFRSF10D TNK2 TNPO1 TNRC6A TNRC6B TNS1 TOLLIP TOM1 TOMM20 TOMM40 TOMM70 TOR1AIP2 TOR4A TOX2 TP53BP1 TPM2 TPM4 TPMT TPP2 TPRN TPT1 TRADD TRAF6 TRAFD1 TREX2 TRIM22 TRIM25 TRIM28 TRIM29 TRIM32 TRIM46 TRIM5 TRIM56 TRIO TRIP12 TRIP13 TRIP4 TRIR TRMT1 TRMT10C TRMT1L TRMT2A TRMT6 TRNT1 TRPV2 TRUB1 TSC2 TSC22D2 TSG101 TSLIG3A TSLIG3B TSLIG3C TSN TSPAN10 TSPYL5 TSSC4 TTC1 TTC28 TTK TTN TTYH3 TUBA1B TUBA1C TUBA4A TUBB1 TUBB3 TUBB4A TUBB6 TUBGCP3 TUBGCP6 TUFT1 TUT7 TWF1 TWF2 TXLNA TXLNG TXN TXNDC12 TXNDC17 TXNRD1 TXNRD2 U2AF1 U2SURP UACA UBAP1 UBAP2 UBAP2L UBASH3B UBE2L3 UBE2L6 UBE2O UBE2Q1 UBE3A UBE3C UBE4A UBE4B UBFD1 UBLCP1 UBP1 UBR1 UBR7 UBTF UBXN4 UBXN7 UCHL3 UCK2 UCKL1 UFC1 UFM1 UGP2 UHRF2 ULK1 UNC45A UPF3A UPF3B UPP1 UQCRC1 UQCRC2 UROS USH2A USP10 USP11 USP14 USP15 USP16 USP19 USP24 USP25 USP28 USP34 USP35 USP36 USP4 USP47 USP48 USP5 USP53 USP7 USP8 USP9X USP9Y UTP14A UTRN VAC14 VAMP5 VAPA VAPB VARS1 VASP VAT1 VBP1 VCPIP1 VDAC1 VDAC2 VDAC3 VEZT VKORC1 VKORC1L1 VPS13C VPS16 VPS18 VPS26A VPS26B VPS26C VPS28 VPS37A VPS37B VPS39 VRK2 WAC WAPL WARS1 WASF2 WASHC5 WASL WBP2 WDCP WDFY1 WDR26 WDR37 WDR43 WDR47 WDR7 WDR77 WDR81 WFS1 WIPI1 WIPI2 WLS WNK1 WWC2 WWC3 XIAP XIRP1 XPNPEP1 XPO1 XPO5 XPO7 XRCC5 XRN1 XRN2 YAE1 YARS1 YBX1 YKT6 YRDC YTHDF1 YWHAG YWHAQ YWHAZ ZC3H11A ZC3H15 ZC3H7A ZC3H7B ZC3HAV1 ZC3HAV1L ZCCHC17 ZDHHC20 ZEB1 ZFP36L1 ZFP36L2 ZFPL1 ZFR ZFTRAF1 ZFYVE16 ZFYVE9 ZGPAT ZMAT3 ZNF326 ZNF512 ZNF512B ZNF529 ZNF579 ZNF598 ZNF609 ZNF618 ZNF638 ZNFX1 ZNRD2 ZSWIM7 ZW10 ZYX ZZEF1

Column: ACEL-17-na-s004.xlsx-Table_S2-Supplemental_Table_2_PL_target_proteins_and_abundance
Caption: RE‐SCs. The list of the proteins is presented in Supporting Information Tables S1 and **S2**  Click here for additional data file
Genes (170): AAK1 ABCF3 ALAD APPL2 ARHGAP10 ARHGDIA ARMCX1 ASCC3 ATPAF1 BASP1 BCAS3 BCR BSDC1 C1orf198 C1orf50 C5orf22 CAMK1 CAP2 CD2AP CDK6 CLCC1 CLTC COPA COPB1 COPG1 CPNE7 CPOX CTIF DGKA DIAPH1 DICER1 DNAJA1 DOCK7 DPYSL4 DUSP3 DYNLL1 EFNB1 EIF2AK4 EIF2B4 EIF4EBP2 EIF4G1 EML4 EPS8L2 EXOC5 GBF1 GMDS GPS1 HEBP1 HECTD1 HERC4 IGFBP4 INPPL1 IQSEC1 IRAG1 KIF13A KIF13B KIF1C KPNA1 LLGL1 LMOD1 LRRC47 LSS MAP1S MAPRE3 MARK3 MEAK7 MED15 MGST3 MICAL1 MPDZ MTMR1 MTMR3 MYD88 NAA38 NAP1L5 NDRG3 NECAP2 NF1 NHERF2 NIBAN1 NISCH NOL9 NPEPPS NRBP1 NSF NT5C2 NT5DC2 ODR4 OSBP OSBPL3 OTUB1 OTUD6B OXR1 PAFAH1B2 PALS1 PBXIP1 PDPK1 PI4K2A PI4KB PLCB3 PLEKHS1 POLR2B PPCDC PPFIA1 PPP4R1 PRKAA1 PSMD1 PSMD10 PTPN1 PYGB RAB11FIP5 RAB12 RAB18 RAB3GAP1 RAB5B RANBP6 RAPH1 RFTN1 RIC8A RIGI RILPL1 RMDN3 RNF114 RNF213 RNF31 RNPEP RPL11 RPS28 RRAGB RRAGC RTCA SAMD4A SARAF SEC23A SEC23IP SERPINB2 SERPINB6 SH3BP4 SH3GL1 SH3PXD2A SIK3 SLC4A1AP SMAD2 SMAP2 SNAP23 SNTB2 SPAG9 STAT3 STIP1 STRIP1 SYNM TBC1D2 TBC1D2B TPD52L2 TPMT TRAF6 TRIP4 TRIR TSC1 UBE4B UBFD1 UBR4 USP14 VAPB VPS26B VPS37A VPS4A WNK1 ZC3H15 ZC3HAV1L
